Source: Rummagene, which extracts columns of genes from supplementary tables. Genes are given as human symbols even where the study used another organism, and not in the table's order.

Genes (1381): ABAT, ABL1, ABRAXAS2, ACACA, ACACB, ACAP3, ACE2, ACOT11, ACOT4, ACSL4, ACTN3, ACVR1, ACVR1B, ACVRL1, ADAMTS13, ADAMTS7, ADCY1, ADCY6, ADCY8, ADGRB2, ADGRE2, ADGRF1, ADGRV1, ADH7, ADIPOQ, ADNP, ADORA1, ADORA2A, ADORA3, ADRA1A, ADRA2A, ADRA2C, ADRB2, AFG3L2, AGL, AGO3, AGT, AGTR1, AGXT, AHR, AICDA, AIG1, AJAP1, AKIP1, AKR1C1, AKR1C2, AKT1, ALDH1A3, ALDH3A2, ALDH9A1, ALKBH5, ALOX15, ALOX5AP, AMACR, AMIGO1, ANAPC2, ANGPT2, ANKLE1, ANKRD1, ANKRD2, ANO9, ANXA1, AOAH, AP1G1, AP2B1, AP3B1, APBA1, APBB1, APC, APCDD1, APOE, APP, AQR, AR, ARAP1, ARF6, ARFGEF1, ARHGAP22, ARHGEF15, ARID5A, ARL6IP5, ASPM, ASS1, ATAD2B, ATG13, ATG5, ATM, ATOH1, ATP1A1, ATP1A2, ATP1B1, ATP2A2, ATP5F1A, ATP6AP1, ATP6V1B1, ATP6V1C2, ATP6V1D, ATP7A, ATP8A2, ATXN3L, AURKB, AXIN2, B2M, B3GNT2, B4GALT2, BACE2, BAG4, BAK1, BARD1, BAX, BBS12, BBS2, BBS9, BCL11B, BCL2, BCL6, BGN, BHMT, BIRC2, BIRC7, BLOC1S2, BLOC1S3, BMI1, BMP10, BMP4, BMP5, BMP7, BMP8A, BMPR1A, BMPR2, BNIP3L, BPIFA2, BRAF, BRD4, BRF1, BST2, BTC, BTK, BTN2A2, C1QTNF12, C1QTNF3, C2CD3, C5AR1, C9orf78, CACNA1C, CACNA1I, CACNG7, CADM1, CALM2, CALM3, CALR, CAMSAP1, CAMSAP3, CANT1, CAPN1, CAPZA1, CAPZB, CARTPT, CASQ1, CASQ2, CAV1, CAV2, CAV3, CCK, CCL22, CCL25, CCL4, CCL5, CCM2L, CCN2, CCNI, CCNJL, CCNY, CCNYL1, CCR1, CCR7, CD14, CD177, CD200, CD209, CD274, CD34, CD40, CD59, CD9, CDC123, CDC14B, CDC16, CDC42EP5, CDK1, CDKL5, CDT1, CEACAM1, CEBPB, CEBPG, CENPE, CENPX, CEP131, CEP43, CER1, CERS4, CFC1, CFHR1, CFL1, CFTR, CGAS, CHCHD10, CHCHD4, CHD5, CHEK1, CHI3L1, CHMP2A, CHMP4C, CHMP5, CHMP6, CHP1, CHRM2, CHRNA4, CHRNB2, CHST11, CHST13, CIB1, CIMAP3, CITED1, CITED2, CKS2, CLASP1, CLCF1, CLCN7, CLDN18, CLEC4C, CLEC4G, CLEC5A, CLN3, CMKLR1, CNBD2, CNGA1, CNGA3, CNOT3, CNOT6, CNR1, CNR2, CNTFR, COA1, COCH, COG5, COL20A1, COL4A2, COL7A1, COL8A2, COLEC10, COMMD1, COP1, COPS8, CORO1B, CORT, CPLX2, CPLX3, CPTP, CRABP2, CRB2, CREB1, CREBRF, CRK, CRKL, CROCC, CRTC1, CRY1, CRYZ, CSF1, CSGALNACT1, CSNK1A1, CSNK1A1L, CSNK2A1, CSNK2B, CST3, CT45A6, CTC1, CTNNA2, CTNNB1, CTSL, CTSZ, CTU2, CUL2, CUL4B, CX3CR1, CXCL12, CXCL13, CYB5D2, CYBA, CYLD, CYP1A1, CYP2D7, CYP3A4, CYP4A11, CYP4F2, CYRIB, DAAM2, DAB2, DACT2, DAG1, DAPK1, DAPK2, DBH, DBN1, DCSTAMP, DCTN4, DDIT3, DDX11, DDX17, DDX25, DDX39B, DDX4, DEAF1, DEFB114, DERL1, DERL3, DES, DGKQ, DHFR2, DHX36, DIAPH1, DIMT1, DISP3, DKC1, DKK3, DLG1, DLG2, DLG4, DLST, DMP1, DMTN, DNAAF1, DNAH5, DNAJB9, DNAJC2, DNAJC28, DNAJC3, DND1, DNMT3B, DOCK1, DOCK5, DPCD, DPH3, DPP4, DR1, DRD1, DRD2, DRD5, DSE, DSG4, DTYMK, DUSP10, DVL1, DVL2, DYNC1H1, DYNLL1, DYRK1A, DYSF, E2F1, EBF2, ECT2, EDA, EDN1, EDN2, EDNRA, EEF2K, EFEMP1, EFNB3, EFTUD2, EGFR, EHD1, EIF2AK4, EIF4E, EIF4EBP1, EIF4G1, ELL, ELL3, ELN, ELOVL1, ELP6, EMB, EMD, EME1, EMP2, ENPP1, ENPP7, EP300, EPHA1, EPHA2, EPHA4, EPHB1, EPHX2, EPS8L2, ERBB4, ERCC1, ERFE, ERO1A, ESR1, ETFB, EXOC8, EZH1, F2R, F2RL1, FABP1, FABP3, FABP4, FABP9, FAM107A, FANCC, FAS, FASN, FBH1, FBLN1, FBN2, FBXL3, FBXO17, FBXO22, FBXO5, FBXW7, FCER2, FER, FES, FGB, FGD5, FGF13, FGF4, FGFR1, FGG, FGR, FHL1, FIS1, FKBP1B, FKBP4, FKBP8, FLAD1, FLCN, FLNA, FLT3, FNIP2, FNTA, FOLR1, FOSB, FOSL2, FOXD1, FOXL1, FOXL2, FOXO3, FOXP1, FOXP3, FRMD6, FRS2, FTSJ3, FUT7, FXYD5, FYN, FZD2, FZD5, GAA, GABPA, GABRQ, GAD2, GADD45A, GALNT16, GAP43, GAS2, GAS6, GATA3, GATA4, GATA6, GBA1, GBA2, GDAP1, GDF3, GDF7, GEMIN6, GEN1, GFI1, GGA2, GGT1, GHR, GHRH, GJA1, GJA5, GJB2, GLA, GLI3, GLMN, GLRA1, GLUL, GNA13, GNAQ, GNPAT, GOLGA6B, GORASP1, GPAT2, GPD1L, GPER1, GPLD1, GPR161, GPR17, GPR18, GPR37L1, GPR68, GPRASP3, GPT, GPT2, GPX1, GPX4, GRB2, GREM1, GRIK2, GRIN1, GRIN2B, GRIN2D, GRM1, GRM5, GRN, GRXCR1, GSK3A, GSK3B, GSTP1, GTF2H2, GTSE1, GUCY1B1, GUSB, GYS2, H1-1, H1-5, H1-8, H2AB1, H2BC1, H2BC11, H3-3A, H3C8, H4C13, H4C15, HAMP, HAND2, HAO1, HAP1, HAX1, HCK, HCN2, HDAC1, HERC6, HERPUD1, HES1, HEXIM2, HGF, HIF1A, HIPK1, HIPK2, HLA-DQA1, HLA-G, HM13, HMGA2, HMGB1, HMGB4, HMGCR, HMOX1, HNF1B, HNRNPA1, HOXA10, HOXA2, HOXA4, HOXA5, HOXC4, HOXD10, HOXD13, HPCA, HPS4, HPSE, HRAS, HRG, HS3ST2, HSD11B2, HSF1, HSPA1A, HTR1B, HTR1D, HTR2A, HTR2C, HYAL1, IDE, IFIT1, IFNA2, IFNB1, IFNG, IFT43, IGF1, IGF2, IGFBP5, IKBKG, IL10, IL12B, IL13, IL17F, IL18, IL1B, IL20, IL23A, IL23R, IL3, IL31RA, IL36B, IL37, IL4R, IL6R, ILK, IMPA1, INPPL1, INSR, INTS4, IQGAP2, IRAK3, IRF3, IRF4, IRGM, IRS2, IRX3, ISG20, ISL1, ITGA1, ITGA2, ITGA3, ITGA4, ITGA8, ITGAL, ITGB1BP1, ITGB2, ITGB3, ITGB5, ITSN1, JAK2, JAK3, JAKMIP1, JCAD, JHY, JUNB, JUP, KANK2, KANK3, KANK4, KASH5, KCNA1, KCNA5, KCNG2, KCNH5, KCNMA1, KCNN4, KCNS3, KCTD13, KDF1, KDM4D, KDM6B, KDR, KHDRBS1, KIF11, KIF18A, KIF3A, KIRREL3, KIT, KLF10, KLF4, KLF7, KLHL10, KLHL22, KPNA4, KRIT1, KRT84, KRTCAP2, L1CAM, LAMP1, LAMP3, LAMTOR5, LARS1, LAX1, LBH, LCE1A, LCMT1, LGALS3, LGMN, LIAS, LILRA2, LIMA1, LIN28A, LIPC, LMOD3, LMTK2, LRCH1, LRP2, LRP5, LRRC52, LRRC8D, LRRK2, LTA4H, LY96, LYN, LYPD8, MAD1L1, MAGEA2B, MAGEF1, MAML1, MAP2, MAP3K13, MAP3K4, MAP3K8, MAP4K1, MAP6D1, MAPK13, MAPK14, MAPK15, MAPK3, MAPK8, MAPK9, MAPKAP1, MAPKBP1, MAPT, MARVELD3, MAT2B, MAVS, MAZ, MBOAT2, MCF2, MCFD2, MCL1, MCM9, MDM2, MECP2, MED25, MEF2C, MEIKIN, MEN1, MESP1, MET, METTL2A, MFAP2, MGLL, MGST1, MGST2, MICAL2, MICB, MIEF1, MIER1, MIF, MIS18A, MLKL, MMGT1, MMP11, MMP13, MMP16, MMP8, MMRN1, MOAP1, MPL, MROH2B, MRPL11, MRPL16, MRPL20, MRPL54, MRPS26, MSH2, MSH6, MSX1, MT-CO1, MT-CO2, MT1A, MTOR, MTPN, MTRF1L, MTTP, MUC17, MUL1, MYO1C, MYO6, MYO7A, MYOCD, MYOM3, N4BP2L2, NAF1, NAGPA, NALCN, NAP1L2, NCAPH, NCKAP1L, NCOA4, NCR3, NDEL1, NDN, NDST3, NDUFA13, NDUFAF6, NDUFB5, NDUFS1, NECAB2, NECTIN1, NEDD8, NEDD9, NEFL, NEK6, NETO1, NEUROD1, NFASC, NFATC4, NFIB, NFKB2, NFKBIA, NGFR, NHEJ1, NIBAN2, NIN, NIPBL, NKX6-1, NLRP3, NMT2, NMUR2, NOB1, NONO, NOS1AP, NOS3, NOTCH1, NOTCH2, NOTCH2NLA, NOTCH4, NOX4, NPC1, NPFFR2, NPHP1, NPM1, NPPA, NPR3, NPRL2, NPTX2, NPY2R, NPY4R, NPY5R, NQO2, NR0B2, NR1D1, NR1H4, NR2E1, NR3C2, NR4A3, NR5A1, NR5A2, NRAP, NRARP, NRG1, NRG3, NRP1, NSG1, NSMAF, NTSR1, NUCKS1, NUDT15, NUDT16, NUDT16L1, NUDT21, NUP155, NUP210, NUP54, OAZ2, ODAD3, OGN, OMA1, ONECUT1, ONECUT2, OPA1, OPRK1, OPRL1, OPRM1, OR13C3, OR13C4, OR1N2, OR6P1, ORMDL3, OTUD3, OTUD7B, OVOL2, P2RX7, P2RY11, P2RY4, PADI2, PAF1, PAFAH1B1, PAIP2, PAK1, PAK2, PAQR8, PARK7, PARP1, PAX2, PAX6, PBX1, PCDH18, PCID2, PCK1, PCNA, PDCD4, PDE3A, PDE4B, PDE5A, PDE6B, PDE6C, PDGFB, PDGFRA, PDGFRB, PDK3, PDPK1, PECAM1, PELI3, PEX14, PFKFB1, PFN1, PGAM1, PGLYRP3, PGR, PHB1, PHB2, PHOX2A, PIAS2, PIAS3, PIH1D1, PIK3R1, PIN1, PINK1, PIP5K1A, PIP5K1C, PITPNM2, PITRM1, PKD2, PKNOX1, PLA2G4C, PLA2G4D, PLAC8, PLAGL1, PLCB1, PLCZ1, PLIN5, PLK1, PLK2, PLK3, PLK4, PLN, PLSCR1, PM20D1, PMCH, PNPO, POC1A, POFUT1, POLD2, POLQ, POLR2D, POLR2G, POLR2K, POLR3C, POU4F1, POU4F2, POU4F3, PPARA, PPARGC1A, PPM1B, PPP1R10, PPP1R1A, PPP1R2B, PPP2R2A, PPP2R3B, PPP2R5A, PPP2R5B, PPP4C, PPP4R3B, PPT1, PRDM14, PRDM4, PRDX3, PRELID1, PRKAA1, PRKAA2, PRKAG2, PRKCD, PRKCE, PRKCG, PRKCI, PRKD1, PRKG1, PRKG2, PRKN, PRNP, PRORP, PROX1, PRRX1, PRSS2, PSEN1, PSMA1, PSMA2, PSMA7, PSMB11, PSMB6, PSMB7, PSMC3, PSMC4, PSMD10, PSMD12, PSME1, PTAFR, PTCH1, PTCH2, PTGDR2, PTGER3, PTGES2, PTGS2, PTK2B, PTPN12, PTPRC, PTPRO, PTX3, PUS1, QDPR, RAB10, RAB14, RAB15, RAB23, RAB27A, RAB2B, RAB35, RAB4A, RAB6D, RAB8A, RAB8B, RAB9A, RAC2, RACK1, RAD51, RAD52, RAD9A, RAET1G, RAET1L, RALBP1, RAMAC, RAN, RAP1A, RARA, RASGRP4, RB1, RBM46, RBP2, RBP4, RBPJ, RBPMS, RDH13, RDH5, RESF1, REST, RET, RETN, RFC4, RFX4, RGS14, RGS4, RHOBTB2, RHOJ, RHOT1, RHOXF1, RIMS1, RIPK1, RIPK2, RIPK3, RNF14, RNF183, RNF20, RNFT1, RORA, RPA2, RPGRIP1L, RPL27A, RPL36, RPL36A, RPS13, RPS23, RPS3, RPS6KB1, RPSA, RSPO2, RTF1, RTKN, RTN4, RTN4RL2, RXFP2, RYR1, S100A1, S100A13, S100A7, SALL4, SAMHD1, SAP18, SAV1, SCAND3, SCAP, SCARB1, SCFD1, SCIN, SCN3B, SCN4B, SCRIB, SDC4, SDCBP, SDF4, SDHAF3, SDR9C7, SEC16A, SEC24A, SELENOK, SELENOP, SELENOS, SEMA3B, SEMA3D, SEMA4D, SEMA4G, SENP3, SENP5, SEPHS2, SERPINA3, SERPINA4, SERPINB1, SERPINC1, SETD2, SETX, SFPQ, SFRP2, SH2D1B, SH3BP1, SH3GLB1, SH3RF2, SHH, SHPK, SIN3A, SIRPA, SIRT1, SIT1, SIX1, SIX5, SKIC8, SKOR2, SKP2, SLAMF6, SLAMF8, SLC10A6, SLC12A1, SLC12A4, SLC24A4, SLC25A32, SLC25A4, SLC26A3, SLC27A1, SLC30A10, SLC30A7, SLC31A2, SLC33A2, SLC35D1, SLC36A3, SLC4A2, SLC50A1, SLC5A1, SLC6A15, SLC7A11, SLC7A5, SLC8A3, SLC9B2, SLCO6A1, SLIT2, SMAD3, SMAD4, SMAD7, SMARCA4, SMG1, SMG5, SMOX, SMPD3, SMR3B, SMU1, SMURF1, SNAI1, SNAP23, SNAP25, SNCA, SNW1, SNX10, SNX8, SOD1, SORT1, SOX6, SOX8, SOX9, SPACA3, SPAG5, SPIDR, SPINT2, SPP1, SPRED1, SPRY4, SPTA1, SPTBN1, SPTBN4, SQLE, SRC, SRCIN1, SREBF1, SRF, SRPK1, SRPK2, SRSF4, SRSF6, SSRP1, SSUH2, ST14, ST8SIA3, STAC3, STAR, STARD10, STAT1, STAT3, STATH, STC1, STK39, STN1, STRAP, STX12, STX16, STX18, STX4, STXBP5, SUCLA2, SUCLG1, SUCO, SULT1B1, SUMO1, SUN1, SUZ12, SYCP3, SYK, SYNE2, SYNPO, SYT2, SYT9, TAF1A, TAS2R13, TAX1BP3, TBC1D20, TBC1D3, TBC1D32, TBR1, TBX21, TCF12, TCF15, TCF21, TCTN1, TERF2IP, TESK1, TEX11, TFAP2A, TFCP2L1, TFPI, TFRC, TGFB1, TGFBR1, TGFBR2, TGFBR3, TH, THBS1, THRAP3, THY1, TICAM2, TIRAP, TLE4, TLK2, TLR1, TLR4, TMEM100, TMOD4, TMSB10, TNC, TNF, TNFAIP3, TNFRSF21, TNFRSF4, TNFRSF8, TNIK, TNNI1, TNPO1, TOR1A, TP73, TRA2A, TRAPPC10, TRAPPC8, TREX1, TRIM15, TRIM16, TRIM27, TRIM32, TRIM33, TRIM38, TRIM54, TRIM58, TRPV4, TRUB1, TSPO, TTBK1, TTK, TTL, TTPA, TUBB4A, TULP1, TWIST1, TWSG1, TYSND1, U2AF2, UBA52, UBASH3B, UBD, UBE2K, UBR5, UCP2, UCP3, UFL1, UGP2, UNC13D, UQCRC1, USP17L2, USP19, USP21, USP51, USP7, USP8, VAMP2, VAMP7, VANGL2, VASP, VDR, VEGFA, VEGFD, VIPAS39, VMP1, VPS35, VSIG4, VSTM2L, VWA2, WBP2, WDPCP, WDR35, WDTC1, WHAMM, WLS, WNK2, WNT1, WNT10B, WNT11, WNT16, WNT3, WNT6, WNT7A, WNT7B, WT1, WTAP, WWP2, XCL1, XRCC5, XRN2, YOD1, YPEL3, YWHAE, ZBTB1, ZBTB16, ZBTB7B, ZC3H12A, ZDHHC15, ZEB2, ZFPM1, ZIC1, ZNF385A, ZRANB1
Column: bt-30-1-98-supple2.xlsx-GO_BP-Unnamed_73

Genes (1387): ABAT, ABCA1, ABCB4, ABCD2, ABCD3, ABCG1, ABL1, ACACA, ACACB, ACD, ACE2, ACER2, ACHE, ACSL1, ACTR3B, ACVR1, ACVR1C, ADAMTS6, ADARB1, ADCY4, ADCY6, ADCY7, ADCY8, ADCYAP1, ADCYAP1R1, ADIPOR1, ADIRF, ADK, ADM, ADORA1, ADORA2A, ADORA2B, ADRA2A, ADRA2C, AFF3, AFG3L2, AGO4, AGPAT5, AGT, AGTR1, AGTR2, AHCYL1, AHI1, AHSG, AIF1, AJUBA, AKR1C3, AKT1, ALG10B, ALOX12, ALX4, AMBRA1, AMH, AMPH, ANAPC11, ANAPC2, ANKH, ANKIB1, ANKRD28, ANXA2, ANXA3, ANXA6, AP1G1, AP2A1, AP5S1, APAF1, APBA2, APCS, APEH, APLNR, APLP1, APOA4, APOD, APOE, APPL1, AQP1, AQP6, ARAP2, ARC, ARCN1, AREG, ARF1, ARFGAP1, ARFGEF1, ARG1, ARHGAP35, ARHGAP4, ARHGEF10, ARID1B, ARL6IP1, ARRB1, ARVCF, ASGR2, ASPDH, ASPM, ASXL1, ATF2, ATF3, ATG13, ATG5, ATOX1, ATP1B1, ATP1B2, ATP2A2, ATP2B4, ATP2C1, ATP6V1H, ATP7A, ATP7B, ATP8A2, ATP8B1, ATRX, ATXN3, AVIL, AVPR1A, AZU1, B3GNT2, B4GALNT2, BAD, BAG3, BAG5, BAG6, BAX, BBS2, BBS4, BCCIP, BCL2, BCL2L1, BCL2L12, BCL6, BCL9L, BECN1, BIRC3, BMP4, BMP6, BMP7, BMPR2, BNIP3, BRAF, BTN3A2, BTRC, BYSL, C1QA, C1QTNF3, C1QTNF4, C2, C2CD3, C5AR1, C6orf89, CA2, CACNA1D, CACNA1H, CACNB3, CACUL1, CALM3, CAMK2A, CAMK2B, CAMK2D, CAMP, CAPN2, CAPZA2, CASP14, CASP2, CASQ2, CAT, CATSPER4, CAV1, CBX3, CCDC136, CCDC78, CCL1, CCL23, CCL28, CCL5, CCL7, CCNB1, CCNH, CCNP, CCR2, CCR5, CCR7, CCR9, CCSAP, CCT5, CD160, CD226, CD27, CD300A, CD4, CD40LG, CD58, CDA, CDC14A, CDC42EP4, CDC5L, CDH1, CDK5R1, CDX2, CEACAM1, CEACAM20, CEBPB, CEBPD, CELF3, CENPE, CENPS, CETN2, CFHR2, CFL1, CGAS, CHDH, CHEK2, CHI3L1, CHIA, CHIT1, CHMP2B, CHMP4A, CHMP4B, CHRM1, CHRNA4, CHRNA5, CHRNA7, CHRNB3, CHST11, CHST15, CIMAP3, CIRBP, CISH, CLASP1, CLASP2, CLCNKA, CLN5, CLTCL1, CNGA4, CNGB1, CNOT10, CNOT12, CNOT4, CNOT6L, CNTF, CNTROB, COL1A1, COL4A3, COL4A4, COLEC12, COPS5, CP, CPEB3, CPLX1, CPLX2, CPS1, CPSF4, CRADD, CREB1, CRH, CRHR1, CRK, CRKL, CRMP1, CRP, CRY1, CRY2, CRYAB, CSF1, CSF2, CSGALNACT1, CSK, CSNK2A2, CSRNP1, CST1, CSTB, CT45A1, CTCF, CTLA4, CTNNA2, CTNNBIP1, CTNS, CTR9, CTSH, CTSK, CTSV, CTSZ, CUEDC2, CUX1, CX3CL1, CX3CR1, CXADR, CXCL1, CXCL6, CXCL8, CXCR6, CYP1A1, CYP1A2, CYP1B1, CYP24A1, CYP26B1, CYP2D6, CYP4F12, CYP7A1, CYSLTR1, DAB1, DAB2, DACT1, DACT3, DARS2, DBF4, DCC, DCUN1D3, DDIT3, DDT, DEAF1, DECR1, DEDD2, DEGS2, DGAT2, DHCR7, DHRS4, DHTKD1, DIAPH2, DIS3, DKK1, DKK3, DLG1, DLG3, DLL1, DMD, DNAH8, DNAJA1, DNAJB2, DNAJC13, DNM1, DNM2, DNMT3A, DOCK1, DOCK2, DRD1, DRD2, DRD5, DSCAM, DTL, DTX1, DUSP22, DUT, DVL1, DVL3, DYNC1I2, DYRK3, ECPAS, ECRG4, ECT2, EDN1, EDN3, EFEMP1, EGFR, EGLN2, EGR1, EHD4, EIF2B2, EIF4EBP1, EIF4EBP2, ELANE, ELOF1, ELOVL7, EMD, EMP2, ENTR1, EPB41L5, EPHA4, EPHA7, EPHB1, EPM2AIP1, EPN1, EPO, EQTN, ERAL1, ERBB2, ERBB4, ERCC1, ERCC2, ERCC3, ERCC4, ERCC8, ERLEC1, ERMAP, ETFBKMT, ETFDH, ETV2, EXOG, EXOSC3, EXOSC6, EZH2, F2RL1, F2RL2, FABP3, FABP5, FAIM2, FASLG, FASN, FASTKD2, FAT2, FBLL1, FBN2, FBP1, FBP2, FBXO4, FBXO45, FCER2, FCGR2B, FDX1, FER, FGA, FGF1, FGF21, FGF8, FGFBP3, FGFR1, FGFR2, FGFR4, FIGNL1, FIS1, FKBP1A, FKBP1B, FKBP4, FLRT3, FMN2, FOLR1, FOXA1, FOXJ2, FOXL2, FOXM1, FOXN3, FOXO1, FOXO3, FOXP3, FPR2, FRAT2, FRZB, FSCB, FSTL4, FTMT, FUS, FUT1, FXYD4, FYB1, FYN, FZD1, FZD3, FZD5, GABARAPL1, GAL, GAL3ST1, GAMT, GAR1, GART, GAS6, GATA3, GATA6, GBA1, GCG, GCN1, GCNT1, GDF2, GDF5, GDF7, GDNF, GDPGP1, GEN1, GHRHR, GHRL, GIPC1, GJA1, GJB2, GLI1, GLO1, GLRA2, GLRX, GNAS, GNB3, GNMT, GNRH1, GOPC, GPC3, GPD1L, GPHB5, GPHRA, GPI, GPNMB, GPR18, GPR4, GPRC6A, GPX8, GRB10, GRB2, GRID2, GRIK3, GRIN2C, GRIP1, GRK2, GRM5, GRM6, GSDMD, GSK3A, GSK3B, GSS, GSTM2, GSTM4, GSTP1, GTF3C1, GTPBP3, GTSF1, GUCA1A, GUCY2C, GYG1, H1-6, H3-3B, H3C12, H4C14, H4C15, H4C16, H4C9, HACD2, HACD3, HAGH, HAND2, HASPIN, HAVCR2, HBEGF, HCLS1, HCN2, HCN3, HCRT, HDAC2, HDAC4, HDAC7, HECW1, HEY1, HEY2, HGS, HIC1, HIF1A, HINFP, HK1, HLA-A, HLA-DQA2, HMGA2, HMGB1, HMGB2, HMGCR, HMX2, HNF1A, HNF1B, HNRNPK, HNRNPL, HNRNPU, HOMER2, HOOK1, HOXA11, HOXA5, HOXA7, HOXA9, HOXC5, HPN, HPRT1, HRH2, HS3ST1, HSD11B2, HSD17B3, HSF1, HSP90AA1, HSP90AB1, HSPA1B, HTATIP2, HTR1B, HTR2A, HTR2B, HYAL2, IARS1, IBTK, ICA1, ICOS, IDUA, IFNA2, IFNG, IFNGR1, IFNL1, IFT56, IGF1, IGF2, IGFBP1, IGFBP5, IHH, IK, IKBKB, IL10RA, IL12RB1, IL15, IL17RA, IL1R1, IL1RAPL1, IL20RB, IL36A, IL37, IL4, IL5, IL6, ILK, IMPA2, INO80E, INPP5F, INPP5J, INS, IPO5, IQGAP3, IRAK4, IRS1, IRX1, ITCH, ITGA3, ITGA9, ITGB2, ITGB3, ITPKA, ITPKB, ITPR1, IWS1, JAK2, JARID2, JMJD8, JUN, KANK1, KANK2, KANK4, KARS1, KASH5, KAT2A, KAT5, KAT7, KCNA1, KCNA2, KCND1, KCNE2, KCNH1, KCNMA1, KCNN4, KDM1A, KDM3A, KDM6A, KIF12, KIF13A, KIF16B, KIF1B, KIF5B, KIFC1, KIT, KLF4, KLK8, KLRK1, KMT2A, KPNA5, KREMEN1, KRIT1, LAMB1, LAMP1, LAMTOR5, LCE1B, LCE3A, LCE4A, LDB3, LDLRAD4, LEF1, LEP, LGALS9, LGR5, LIAS, LIMD1, LIPE, LMOD1, LOC102724971, LOXL2, LRFN1, LRIG1, LRP6, LRRC8D, LRRK2, LSR, LTB4R2, LTC4S, LTO1, LYVE1, LZTS1, MACROH2A2, MAG, MAGI3, MAGOH, MAGOHB, MALT1, MAP10, MAP1LC3C, MAP2, MAP2K1, MAP3K20, MAP3K4, MAP3K7, MAP3K8, MAP4K5, MAP6, MAPK14, MAPK8, MBOAT7, MBP, MCCC2, MDFIC, MECOM, MED12, MEIOB, MEIS2, MEN1, MESP1, MET, METTL3, MFSD2A, MGAT4B, MIB1, MID1, MID1IP1, MID2, MIF, MIPEP, MMP12, MMP14, MMP3, MMP8, MMUT, MNAT1, MORF4L2, MOV10, MRGPRX2, MRPL18, MRPL28, MRPL50, MRPL9, MRPS24, MSH2, MSL1, MSX1, MSX2, MT-CO2, MT-CO3, MT1B, MTCP1, MTF2, MTHFD1, MTM1, MTNR1B, MTOR, MTPN, MUC1, MUL1, MYBBP1A, MYC, MYD88, MYDGF, MYLK, MYO7A, MYOC, MYOZ1, NACC2, NAGLU, NAPA, NAPB, NCAPH, NCAPH2, NCF1, NCK1, NCK2, NCKAP1, NCKAP1L, NCOR1, NDC1, NDFIP1, NDOR1, NDUFAF1, NDUFB6, NDUFS2, NECAB2, NECTIN3, NF1, NF2, NFASC, NFAT5, NFATC4, NFE2, NFKB1, NFKBIA, NFKBIL1, NGEF, NGF, NGFR, NIBAN2, NKAP, NKX2-5, NKX3-1, NKX3-2, NKX6-1, NKX6-2, NLGN1, NLRP3, NLRP7, NMUR2, NOC2L, NOD1, NOG, NOLC1, NOS1, NOS1AP, NOTCH1, NOX4, NPC1, NPHP3, NPNT, NPS, NR0B1, NR1D1, NR1H2, NR2E1, NR5A1, NRCAM, NREP, NRG1, NRGN, NRK, NSUN2, NSUN4, NTRK1, NTSR1, NUP62, NUP85, NUPR1, NUS1, OAS2, OCA2, ODF2, OPA1, OPN4, OPRL1, OPRM1, OR10X1, OR13C4, OR13F1, OR1N1, OR7D4, OSBPL9, OSR1, OTUD5, OTUD7B, OXCT1, OXT, P2RX2, P2RX4, P2RY12, P2RY6, P4HB, P4HTM, PACRG, PADI2, PAFAH1B1, PAK1, PALLD, PAN2, PARD6A, PARP14, PARVG, PAX4, PAX6, PBX1, PC, PCBD2, PCK1, PCLO, PCSK5, PCTP, PDCD10, PDCD5, PDE4D, PDGFRA, PDK4, PDPK1, PDPN, PDZK1, PECAM1, PEX7, PFKFB2, PFKL, PGAP1, PGLYRP1, PGP, PHB1, PHB2, PHF13, PHF20, PHKG2, PHOX2B, PHYKPL, PIAS1, PIBF1, PIF1, PIK3CG, PIK3R1, PIK3R6, PIM2, PINK1, PIRT, PIWIL4, PKD1, PKHD1, PKN2, PLA2G10, PLA2G2D, PLA2G3, PLB1, PLCB2, PLCD3, PLCE1, PLG, PLK1, PLK3, PLK5, PML, PNPT1, POLE, POLE3, POLR2E, POLR2G, POLR2L, PON3, POR, POU4F1, POU4F2, POU4F3, PP2D1, PPARGC1A, PPIP5K2, PPM1E, PPP1R2, PPP1R37, PPP1R3B, PPP2R5C, PPP3CC, PPP4R3B, PRDM12, PRDM8, PRDX3, PREX2, PRICKLE1, PRKAA2, PRKAR1A, PRKCE, PRKCZ, PRKD1, PRKD2, PRMT2, PRMT6, PRNP, PROK1, PROX1, PRPF19, PRSS3, PRX, PSAP, PSEN1, PSMA2, PSMA3, PSMA8, PSMB1, PSMB11, PSMB7, PSMB8, PSMC5, PSMD10, PSMD11, PSMD13, PSME2, PTAFR, PTCH1, PTGER4, PTGES3, PTGS2, PTHLH, PTK2B, PTPN1, PTPRJ, PTPRR, PTPRS, PTTG1, PVR, PYCARD, PYCR2, RAB10, RAB14, RAB1B, RAB21, RAB33B, RAB3A, RAB3D, RAB3GAP1, RAB5A, RAB6B, RAB6D, RABIF, RAC1, RAF1, RANGAP1, RAP1B, RAPGEF3, RAPSN, RARA, RASD2, RBBP8, RBL2, RBM15B, RBMX, RBMY1F, RBP3, RBP4, RBPJ, RBPMS2, RBX1, RCC1L, REG3G, RELN, REN, REST, RFC5, RFK, RFLNB, RFNG, RGCC, RGS14, RGS2, RHBDF2, RHCG, RHOA, RHOU, RIGI, RINL, RIOK3, RIPK2, RNF111, RNF139, RNF144B, RNF217, RNF31, RNF34, RNF6, ROBO2, ROBO4, ROCK1, ROCK2, ROMO1, ROPN1B, RORA, RORB, RPL26, RPL28, RPL3, RPL39L, RPLP0, RPS14, RPS26, RPS3A, RRS1, RSPO2, RTEL1, RTL10, RUBCN, RUNX1, RXFP3, RXRA, RYR2, S1PR1, SAA1, SARDH, SART3, SASH1, SCARB2, SCFD1, SCN5A, SDC1, SDHAF3, SEC23B, SEC24D, SELE, SELP, SEMA4C, SEMA5A, SEMA6A, SEMA6D, SEMA7A, SEPHS1, SERPINB9, SERPINE2, SERPINF1, SERPINF2, SERPING1, SETD6, SF3A2, SFRP1, SFRP2, SGPL1, SGPP1, SGPP2, SGTA, SGTB, SH2B2, SH3BP5L, SH3GLB1, SHANK1, SHFL, SHH, SHLD3, SHPRH, SIAH2, SIAH3, SIM1, SIN3A, SIRT1, SIX1, SLC10A5, SLC11A1, SLC12A2, SLC16A12, SLC17A8, SLC19A3, SLC24A4, SLC25A18, SLC25A20, SLC25A4, SLC25A5, SLC2A4, SLC2A9, SLC30A10, SLC31A1, SLC34A1, SLC38A1, SLC39A10, SLC39A4, SLC46A2, SLC4A10, SLC6A2, SLC6A3, SLC7A11, SLC7A14, SLC8A1, SLC9A1, SLC9B1, SLC9B2, SLN, SMAD4, SMAD7, SMARCB1, SMC5, SMCR8, SMG7, SMNDC1, SMO, SMR3A, SNCG, SOBP, SOCS4, SOD1, SOD2, SON, SORBS1, SORL1, SOX9, SP8, SPATA25, SPIDR, SPINK5, SPINK6, SPINT2, SPN, SPRED1, SPTA1, SPTBN1, SPTLC2, SRC, SRCAP, SRCIN1, SREBF1, SREBF2, SRGAP2, SRPK2, SRSF5, SRSF7, SSC5D, STAB1, STAC, STAC2, STAG2, STAG3, STAMBP, STAT5B, STC1, STIL, STK3, STK38, STK39, STOM, STRA6, STX10, STX17, STX1A, STX1B, STX2, STX7, STXBP1, STXBP4, STYX, STYXL1, SULF2, SULT2B1, SUPT20HL2, SUPT4H1, SYCP2, SYF2, SYNGAP1, SYT1, SYT13, SYT17, SYT3, SZT2, TAC1, TACC2, TACSTD2, TAF5L, TAF6L, TAMALIN, TAOK1, TARDBP, TARM1, TBC1D3H, TBPL1, TBX1, TBX20, TBX3, TBXA2R, TCERG1, TCF21, TCF7L2, TCIM, TCTN2, TEC, TEKT4, TENT4A, TENT4B, TERT, TET3, TEX15, TF, TFAP2B, TFRC, TGFB1, TGFB3, THBD, THEMIS, THOC6, THUMPD2, THY1, TIAM1, TIMELESS, TIMM44, TIPE3, TIRAP, TKFC, TLN1, TLR2, TLX3, TM7SF3, TMEM120B, TMEM126B, TMEM64, TMOD3, TMPRSS6, TMSB4X, TMTC3, TNF, TNFAIP1, TNFAIP3, TNFRSF21, TNFSF11, TNFSF4, TNKS2, TNNI3, TNPO1, TNRC6B, TNS2, TOMM7, TOR1B, TP53BP1, TP73, TPH2, TPM1, TPO, TPPP3, TPRG1L, TRAF6, TRAPPC6A, TRDMT1, TREM2, TREX1, TRIM21, TRIM27, TRIM67, TRNAU1AP, TRPA1, TRPC4, TRPC5, TRPM4, TSC2, TSPAN12, TTC39B, TTL, TWF2, TWSG1, TXNL1, TYR, UBAP2L, UBB, UBD, UBE2B, UBE2C, UBL4B, UBQLN2, UBR5, UCN3, UNC13C, UNC13D, UPK1A, UQCRC2, USP13, USP20, USP44, USP7, VAMP8, VANGL2, VAPB, VASH1, VEGFB, VEGFC, VEGFD, VIM, VPS13A, VPS26B, VPS45, VPS4A, VPS4B, VPS54, VWA2, WASF1, WBP2, WDR36, WDTC1, WFDC13, WHAMM, WNK4, WNT10B, WNT2, WNT4, WNT5A, WNT7A, WNT8A, WWTR1, XBP1, XCL2, XKR7, XRCC3, XRCC5, XRN1, YTHDC2, YTHDF2, ZBED1, ZBTB7B, ZFPM1, ZHX2, ZNF287, ZNF593, ZNF683
Column: bt-30-1-98-supple2.xlsx-GO_BP-Unnamed_74

Paper: PMC8724844 (part 40 of 138)
